Gene lists read by software from the paper's tables and supplementary files (Rummagene). Names were converted to human gene symbols, whatever the organism studied; row order is not kept.

Genes (22): BLM, PMS2, FANCI, BRCA2, MSH6, MSH2, FAN1, CHEK2, ATR, NBN, MLH1, PALB2, FANCA, MUTYH, FANCD2, RAD54L, BRCA1, RAD51C, ATM, BRIP1, FANCC, RAD51D
Column: main.nxml-Table_5-Unnamed_0

Paper: PMC10879937
